Paper: PMC11736073
Gene lists read by software from the paper's tables and supplementary files (Rummagene). Names were converted to human gene symbols, whatever the organism studied; row order is not kept.

Column: 41598_2024_80551_MOESM2_ESM.xlsx-Venn-Down-venn
Genes (72): FKBP5, RND1, NR4A3, RGS16, CXCL3, PTGS2, KLF6, FOXC2, FASN, AREG, SLC2A3, KDM5D, UGCG, FOSL2, IL6, USP9Y, APOLD1, NFKB2, FOSB, NLGN4Y, NR4A2, DUSP2, CRISPLD2, SLC7A5, DUSP5, NFIL3, SPRY1, SELE, CCNL1, EIF1AY, NAMPT, DUSP1, GADD45B, INHBB, GPR4, ZFP36, CDKN1A, MAFF, NPAS2, ATF3, BRD4, CXCL2, LRCH1, SOCS3, TIPARP, JUNB, SLC19A2, HAS1, LGALSL, MCL1, SIK1, ADAMTS1, NR4A1, MYC, ANKRD11, PHLDA1, ARL4C, CCN1, RPS4Y1, DDX3Y, STC1, PFKFB3, TAF1C, KLF9, WASL, NAA15, SLC16A7, PHACTR1, JUN, THBD, INSR, VEGFA

Column: 41598_2024_80551_MOESM2_ESM.xlsx-Venn-UP-venn
Genes (54): WIF1, ANOS1, HLA-DQB1, STMN2, NPR3, RGS13, ZIC1, HSD11B2, SCRG1, CX3CR1, COL8A1, OGN, SLC18A2, CAPG, TMEM106C, PDZRN4, RTP4, GSTZ1, SLC5A3, MTUS2, PNMA8A, COPZ2, RGS4, TDO2, TLR7, EPYC, FGGY, WNT5B, SLC9D1, LIPC, ZNF668, TNFSF11, NELL1, RPE65, IGK, PTHLH, COXFA4L2, NPRL2, FANCF, NAP1L3, TREM2, DPYS, GPR88, ERAP2, LTC4S, ALDH5A1, HTR2B, TAC1, CLIC3, NUDT1, SIL1, RRAS, PTN, ST8SIA1

Column: 41598_2024_80551_MOESM2_ESM.xlsx-Venn-total_venn
Genes (126): COXFA4L2, SLC2A3, HTR2B, STMN2, FOSL2, ARL4C, APOLD1, COL8A1, CRISPLD2, WIF1, DUSP2, CX3CR1, NFIL3, LRCH1, FANCF, NELL1, ERAP2, LGALSL, VEGFA, NUDT1, TNFSF11, ANKRD11, LTC4S, SLC19A2, STC1, WASL, EPYC, THBD, TDO2, HSD11B2, KDM5D, MTUS2, NFKB2, CCNL1, DUSP1, NLGN4Y, SPRY1, ATF3, FASN, EIF1AY, ADAMTS1, NR4A1, KLF6, TAF1C, ANOS1, TMEM106C, PHACTR1, NR4A2, SLC5A3, DDX3Y, GADD45B, RND1, KLF9, COPZ2, RGS4, GPR88, JUNB, IGK, LIPC, HLA-DQB1, SCRG1, MAFF, SLC7A5, GSTZ1, RPS4Y1, AREG, DUSP5, OGN, BRD4, NPRL2, RPE65, CXCL3, DPYS, HAS1, FGGY, NPAS2, ZNF668, JUN, TIPARP, SLC18A2, MYC, IL6, FOSB, CXCL2, ZIC1, SELE, PTHLH, SLC9D1, CLIC3, PHLDA1, PTN, TREM2, SLC16A7, ST8SIA1, UGCG, NAA15, CCN1, RTP4, USP9Y, FKBP5, CDKN1A, MCL1, NPR3, FOXC2, WNT5B, ZFP36, RGS13, PTGS2, INSR, ALDH5A1, PFKFB3, RGS16, CAPG, SIL1, TLR7, INHBB, PNMA8A, SOCS3, RRAS, NAMPT, NR4A3, GPR4, SIK1, PDZRN4, NAP1L3, TAC1

Column: 41598_2024_80551_MOESM2_ESM.xlsx-Figure3-ppi-node1
Genes (68): JUN, FOSB, SPRY1, NR4A1, CCN1, DUSP2, HTR2B, COL8A1, PTN, FOSL2, DUSP5, CXCL3, NFKB2, FOXC2, APOLD1, NFIL3, TLR7, IL6, RGS16, KLF6, SELE, CX3CR1, DUSP1, BRD4, ADAMTS1, SLC9D1, ARL4C, OGN, LTA4H, ID2, ATF3, MYC, RPE65, MAFF, SOCS3, NR4A2, GADD45B, AREG, NAA15, NR4A3, JUNB, RGS13, SLC2A14, RND1, NAMPT, FKBP5, PTGS2, SLC16A7, MCL1, THBD, CDKN1A, ST8SIA1, TNFSF11, PHACTR1, PFKFB3, STC1, PNMA8A, INSR, PTHLH, GSTZ1, SLC2A3, FASN, RPL23, TAC1, WIF1, CXCL2, HNRNPU, EIF4A1

Column: 41598_2024_80551_MOESM2_ESM.xlsx-Figure3-ppi-node2
Genes (66): SLC7A5, STMN2, ATF3, NR4A3, DUSP2, NFKB2, GADD45B, CXCL3, WNT5B, RGS16, RGS4, UGCG, SIL1, DUSP1, SLC2A3, THBD, SCRG1, JUNB, NR4A1, TREM2, NR4A2, AREG, TMEM106C, MAFF, KLF9, FOSL2, TAC1, INSR, MCL1, WIF1, SOCS3, ZFP36, NAMPT, LTC4S, PTN, IL6, NPAS2, PTHLH, SELE, RPL23, CCN1, RRAS, WASL, SPRY1, VEGFA, FKBP5, CDKN1A, SLC5A3, PFKFB3, HNRNPU, SLC2A14, NFIL3, LIPC, KLF6, SIK1, MYC, CXCL2, SLC18A2, JUN, TDO2, TLR7, HSD11B2, PTGS2, DUSP5, TNFSF11, FOSB

Column: 41598_2024_80551_MOESM2_ESM.xlsx-Fig3-degree-name; 41598_2024_80551_MOESM2_ESM.xlsx-Fig3-degree-shared_name
Genes (77): SLC16A7, JUN, TREM2, FOSL2, MCL1, MYC, SOCS3, RPL23, SPRY1, HTR2B, NR4A3, RGS13, RGS4, APOLD1, INSR, FOXC2, TLR7, HNRNPU, ARL4C, SIL1, CXCL3, SLC2A14, TDO2, BRD4, PTN, EIF4A1, DUSP1, NFKB2, ADAMTS1, SCRG1, HSD11B2, FASN, TAC1, WNT5B, CX3CR1, CDKN1A, LTA4H, KLF6, SELE, NFIL3, MAFF, NAMPT, FOSB, STC1, THBD, SIK1, RGS16, NR4A2, NR4A1, NAA15, ATF3, SLC2A3, LTC4S, JUNB, CXCL2, WIF1, TNFSF11, OGN, IL6, PTHLH, VEGFA, DUSP5, ZFP36, GSTZ1, CCN1, SLC7A5, ID2, GADD45B, PFKFB3, AREG, NPAS2, RPE65, KLF9, DUSP2, SLC18A2, PTGS2, FKBP5

Column: 41598_2024_80551_MOESM2_ESM.xlsx-Fig4-GSE55235
Genes (6): PTGS2, VEGFA, JUN, ATF3, IL6, MYC

Column: 41598_2024_80551_MOESM2_ESM.xlsx-MAPK-GSEA
Genes (267): PPP3CB, DUSP5, RASA2, CASP3, PLA2G4B, DUSP1, TGFBR1, MOS, MAP3K3, CACNG3, MAPKAPK3, HSPA8, TP53, FGF1, DUSP10, MAP4K1, MAP3K12, TAB1, MAP4K3, SRF, CACNA1C, MAP2K3, RAF1, MAP3K11, FGF20, FGF3, CRKL, FGFR3, PLA2G10, HSPA1B, RASGRP1, FGF11, PLA2G5, PTPRR, PAK2, NRAS, CACNB1, HSPA6, CRK, RPS6KA5, CACNA1A, FLNA, CACNB2, MAP4K4, FLNC, PDGFB, ATF2, FOS, CD14, MAP2K1, RPS6KA1, BRAF, ELK1, MAPK9, HSPA1A, CACNA1F, MAPKAPK5, GNG12, PDGFRA, CACNA1I, AKT3, DUSP6, NFATC4, AKT1, CHP1, STMN1, PRKACA, PPM1B, BDNF, LAMTOR3, IL1R1, JUN, RAPGEF2, FGF23, IL1A, DUSP14, PLA2G2C, FGF4, MAP3K1, MAPK12, AKT2, CACNG8, PLA2G1B, TGFB1, PLA2G6, NR4A1, STK4, MAP4K2, CACNG2, TNFRSF1A, PPP3CC, MAPK13, GADD45A, ECSIT, FGF18, PRKX, MKNK1, PPM1A, FGF6, MAP3K2, CACNA1H, CACNA1D, RPS6KA3, MYC, RRAS, NGF, DUSP8, PLA2G12B, MAPT, JUND, MAPK8IP2, FGF13, STK3, MAP3K7, FGF21, CACNA2D2, TGFBR2, MECOM, CACNA1E, FGF19, RPS6KA2, IL1R2, PDGFRB, FGF10, TNF, HSPA2, ARRB2, PPP3R2, MAPK1, RAP1A, ELK4, FGF17, FLNB, MKNK2, CACNA1G, CACNB4, DDIT3, GNA12, CACNA2D1, PLA2G2E, MEF2C, NFKB1, FGF12, PRKACB, CDC42, NTRK1, TAOK1, CDC25B, HSPA1L, IKBKG, CACNG4, RPS6KA6, MAP3K20, DUSP4, TAOK3, MAPK8, FGF16, TGFB3, PLA2G4A, RRAS2, CACNG1, PLA2G3, MAPK14, NTF4, GADD45B, FGF14, MAP2K4, FGF2, PLA2G12A, FGF22, DAXX, MAP2K5, DUSP2, CACNA2D4, RAC3, FASLG, PRKACG, MAP3K4, ATF4, MAP2K6, CACNA2D3, MAX, GADD45G, GRB2, JMJD7-PLA2G4B, EGF, PRKCG, MAPK8IP3, MAP3K8, PTPN5, FGF5, NTF3, RASGRP2, FGFR1, CACNA1B, PAK1, NFKB2, ARRB1, CACNG7, MAP3K6, MAPK7, RELA, PRKCB, CACNB3, DUSP7, PPP5C, DUSP16, MAPK8IP1, PPP3CA, PLA2G2A, PPP3R1, RASA1, PDGFA, RAP1B, IL1B, CHP2, PLA2G2F, MAP3K14, RELB, PRKCA, IKBKB, CHUK, NLK, FAS, FGF9, MAPK3, NF1, NFATC2, MAP3K5, MAPKAPK2, RAC2, CACNG5, MAP3K13, DUSP9, MAP2K2, MRAS, TAOK2, PTPN7, NTRK2, MAPK10, HRAS, KRAS, MAP2K7, DUSP3, PLA2G4E, RASGRF1, EGFR, CACNA1S, PLA2G2D, RASGRF2, TRAF6, TAB2, TRAF2, RASGRP3, FGFR4, RAC1, SOS2, RPS6KA4, CACNG6, HSPB1, SOS1, MAPK11, FGFR2, RASGRP4, FGF7, FGF8, TGFB2

Column: 41598_2024_80551_MOESM2_ESM.xlsx-MAPK-KEGG
Genes (294): FGF17, BDNF, MAP3K12, NTF3, TRAF2, CACNG4, TNF, EGFR, PLA2G4A, MKNK1, ELK4, HSPA6, RPS6KA3, PPM1A, JUN, CACNA2D2, FLT3LG, ERBB3, GNG12, SOS1, PRKCB, EGF, MAP4K4, CACNA1D, PPP3R2, HSPA1A, RRAS, PLA2G4F, MAPK11, STK3, MAP3K3, CACNG5, RASA1, FGF2, ATF2, MAPT, VEGFD, NF1, CACNG8, RASGRP2, TGFB1, CACNB3, RRAS2, PDGFRB, ECSIT, IRAK1, CACNG2, DUSP2, IL1R1, PPP3R1, MECOM, MAX, AKT2, MAPK9, MRAS, PRKACA, JUND, FGF19, CACNG1, DAXX, HGF, FASLG, AKT1, TAOK1, HSPB1, PDGFB, CDC42, IGF1R, PRKCA, RPS6KA2, MAP3K8, PTPRR, TRAF6, GADD45G, EFNA2, CACNG6, RELA, MAP3K14, CACNG7, TP53, ERBB2, CACNB2, CACNA2D3, PPP3CA, FGF18, IKBKG, MAP2K1, ELK1, NTF4, MAPK3, IGF2, RPS6KA5, FGF16, MYC, INS, RASA2, PPP5C, MAPK7, PDGFRA, PPM1B, SOS2, TAB1, KDR, CACNA1I, EPHA2, RAPGEF2, FGF4, DUSP7, CSF1R, MAP2K6, PLA2G4C, CHUK, MAP4K3, CACNA1G, FOS, KITLG, NFATC3, CACNB4, BRAF, KIT, MAPKAPK5, EFNA5, PDGFC, NTRK1, TNFRSF1A, FGFR1, PLA2G4B, CD14, FGF21, GADD45B, HSPA2, FLNC, MAP3K5, CACNG3, DUSP9, NR4A1, MAP3K1, PPP3CC, MAP3K2, RAC3, RPS6KA6, RASGRF1, RASGRF2, STK4, EFNA4, CACNA2D4, FGF7, DUSP5, DUSP4, ANGPT4, VEGFC, DDIT3, AREG, PDGFD, AKT3, IL1A, FGF1, FGF5, FGFR2, FLT3, MAPK10, FGFR3, CRKL, MET, CACNA1C, MAPK8IP2, FLNA, EFNA1, CASP3, RAP1B, PRKACB, TAOK2, CACNA1H, MAPK8IP3, MAPK13, TGFA, ANGPT1, MAP2K3, LAMTOR3, FGF6, RPS6KA4, MAP2K7, PGF, JMJD7-PLA2G4B, RASGRP4, PDGFA, MAPK1, MAPK8IP1, FLT1, ARAF, FGF22, RAP1A, PAK2, HSPA1L, MEF2C, VEGFB, TAB2, IGF1, KRAS, NGF, EFNA3, NGFR, ANGPT2, PAK1, VEGFA, RASGRP1, GADD45A, ARRB2, DUSP6, MAP3K7, GNA12, TGFB2, FGF10, NFATC1, PRKACG, MAPK14, GRB2, IRAK4, CACNA1A, MAP3K13, MKNK2, MAP3K11, FGF23, RELB, IL1B, IKBKB, SRF, MAPK8, EREG, RAC2, PRKCG, HSPA8, DUSP3, TGFBR2, CACNA1E, TRADD, NRAS, RPS6KA1, DUSP10, FGF8, MAP3K4, CACNA1F, DUSP16, ATF4, RAF1, NFKB1, MYD88, MAP3K20, MAP2K5, NTRK2, MAP4K2, PTPN7, CRK, CDC25B, DUSP8, CSF1, NLK, MAP2K4, TGFB3, PTPN5, ERBB4, PLA2G4E, RAC1, CACNA1B, FGF20, IL1RAP, DUSP1, PLA2G4D, FLNB, NFKB2, CACNA1S, CACNB1, FGF3, TEK, ARRB1, RASGRP3, HSPA1B, FGF9, MAP3K6, MAPK12, MAPKAPK3, MAPKAPK2, TAOK3, MAP4K1, TGFBR1, INSR, CACNA2D1, MAP2K2, FLT4, FGFR4, PPP3CB, STMN1, HRAS, FAS

Column: 41598_2024_80551_MOESM2_ESM.xlsx-MAPK-Total
Genes (318): FLNB, CACNB2, FGF17, ARRB1, DUSP3, DUSP4, TRADD, EGFR, MAP3K6, RAP1B, CACNG2, IGF1, DUSP16, MAP3K2, PDGFRA, GADD45B, RPS6KA6, JUN, PLA2G4E, PRKCG, BDNF, HSPA1L, TP53, PLA2G4F, FGF14, IL1B, MAPK7, PLA2G2F, CSF1, EFNA2, TGFBR1, PAK2, MAP4K2, CHP2, MAP3K1, VEGFB, FOS, MYC, FGFR4, GNA12, VEGFC, CD14, MAP4K1, PLA2G5, MAP2K6, TGFA, CACNA2D4, PPM1B, TNFRSF1A, CACNG1, DUSP7, AREG, MAPK8IP2, RPS6KA5, NGFR, FGF22, PLA2G6, RPS6KA1, CACNB4, MAP4K4, KIT, MAP3K14, CACNA1C, INS, CACNA2D3, CHUK, MAPK8IP1, PLA2G2D, RASGRP4, PDGFD, BRAF, MAP2K5, KITLG, NR4A1, MAP2K3, NRAS, DUSP5, LAMTOR3, EPHA2, PTPRR, MAP2K2, RASA1, RPS6KA4, MOS, TAOK3, PRKACA, PGF, DUSP14, PPP3CC, RAC1, NGF, PPP5C, MAPK1, TAB2, ELK4, DUSP9, FLT3, PTPN5, TAB1, DUSP6, FGFR2, SOS2, ERBB3, PLA2G12A, CACNG7, PLA2G2A, PLA2G4D, TGFB3, RASA2, MAPK9, DDIT3, PDGFA, EFNA3, ERBB4, MAP3K3, CACNG5, FGF5, NTF3, MAPKAPK5, PLA2G4A, PLA2G2E, MAP3K13, CDC25B, ARAF, RRAS, PLA2G12B, IGF2, SRF, CACNA1S, HSPA2, NFKB2, FGF6, CACNA2D2, RAC2, FAS, IL1R1, NFATC2, STK4, CSF1R, CACNA1I, MAPK3, MAPK8, NF1, HGF, MAPKAPK2, MAP3K7, AKT3, TRAF6, INSR, CACNB3, MAPK13, MAPK14, GADD45G, HSPA6, NTRK1, DAXX, CASP3, HSPA1A, NLK, EFNA4, FGF16, IKBKB, FLNA, MAPT, FGF21, CACNA1H, MKNK2, FGF23, RASGRF2, GRB2, RRAS2, FGFR3, MYD88, NTF4, PDGFC, PPM1A, CACNG6, TRAF2, VEGFD, MEF2C, GADD45A, FGFR1, CACNA2D1, TEK, FGF2, KDR, ANGPT4, FGF4, PLA2G2C, MAPKAPK3, FGF3, FGF12, VEGFA, MAP3K5, RELA, ATF4, CACNG8, JUND, JMJD7-PLA2G4B, IL1A, ATF2, IRAK4, MAP2K4, RASGRP3, NFATC1, PRKCA, PPP3CA, IL1R2, NFKB1, FGF20, ECSIT, PPP3CB, PLA2G4C, MAP3K8, CDC42, PRKCB, PLA2G3, RASGRP1, FGF13, AKT2, TGFB2, NTRK2, FGF19, DUSP10, PPP3R2, FGF9, PLA2G10, RAP1A, TGFBR2, MAP2K1, TAOK2, FLT1, ELK1, PLA2G1B, CACNA1D, RPS6KA2, CACNA1F, CRK, PRKACG, EREG, CACNA1B, PRKACB, FGF8, EFNA1, FGF7, PLA2G4B, DUSP1, ARRB2, PDGFRB, PTPN7, PRKX, FGF11, MAPK10, CACNG4, FGF10, PPP3R1, MAPK11, MAP3K11, CHP1, NFATC3, FGF1, MAX, MAPK12, CACNB1, STK3, HSPA8, IL1RAP, HSPB1, FLT3LG, FGF18, STMN1, PDGFB, RAF1, EGF, MAP3K4, KRAS, ERBB2, MKNK1, IKBKG, CACNA1G, TGFB1, RAC3, CRKL, DUSP2, RASGRF1, MAP4K3, SOS1, GNG12, RASGRP2, MET, FLNC, RPS6KA3, FASLG, TNF, MECOM, IGF1R, HSPA1B, FLT4, HRAS, MRAS, MAP3K12, EFNA5, ANGPT2, TAOK1, MAP2K7, DUSP8, RAPGEF2, RELB, MAP3K20, PAK1, AKT1, ANGPT1, NFATC4, IRAK1, CACNA1A, MAPK8IP3, CACNA1E, CACNG3

Column: 41598_2024_80551_MOESM2_ESM.xlsx-MAPK-DEGs-MAPK-venn
Genes (12): AREG, INSR, JUN, MYC, GADD45B, NR4A1, VEGFA, NFKB2, RRAS, DUSP5, DUSP2, DUSP1

Column: 41598_2024_80551_MOESM2_ESM.xlsx-ppi2-node1
Genes (8): JUN, MYC, DUSP2, GADD45B, AREG, DUSP1, DUSP5, INSR

Column: 41598_2024_80551_MOESM2_ESM.xlsx-ppi2-node2
Genes (8): NR4A1, NFKB2, INSR, JUN, GADD45B, MYC, DUSP2, VEGFA

Column: 41598_2024_80551_MOESM2_ESM.xlsx-PPI2-degree-name; 41598_2024_80551_MOESM2_ESM.xlsx-PPI2-degree-shared_name
Genes (11): MYC, JUN, INSR, DUSP5, DUSP2, GADD45B, DUSP1, AREG, NFKB2, VEGFA, NR4A1
